Paper: PMC8128915
Gene lists read by software from the paper's tables and supplementary files (Rummagene). Names were converted to human gene symbols, whatever the organism studied; row order is not kept.

Column: 41598_2021_90012_MOESM1_ESM.xlsx-Identification_of_phos-peptides-Gene_name
Caption: Supplementary Information
Genes (1512): A2M AAAS ABCA10 ABCA13 ABCA4 ABCB4 ABCB8 ABCC12 ABCC2 ABCC3 ABCF1 ABHD5 ABLIM1 ABT1 ABTB2 ACAA1 ACACA ACAD11 ACAP1 ACBD3 ACIN1 ACOT11 ACSM3 ACSS1 ACTB ACTN2 ACTN3 ADA2 ADAM11 ADAM17 ADAM23 ADAM32 ADAMTS15 ADAMTSL2 ADAMTSL4 ADCK5 ADCY3 ADCY6 ADGRA2 ADGRB1 ADGRE3 ADGRF1 ADGRG1 ADGRG2 ADGRG3 ADGRL1 ADH4 ADM2 ADNP ADRA2A AFAP1L1 AFG2A AFTPH AGAP3 AGL AGRN AHCTF1 AHNAK AIDA AK1 AKAP10 AKAP4 AKAP9 AKR7A2 ALB ALDH18A1 ALDH1L2 ALDOA ALDOC ALG2 ALOXE3 ALPK3 ALS2CL AMFR AMIGO1 AMPD1 AMPH ANAPC4 ANAPC7 ANK1 ANK3 ANKRD34C ANKRD42 ANKRD61 ANKS1A ANKS4B ANKS6 ANLN ANO1 ANXA1 AP2A2 AP3B1 AP4E1 AP5Z1 APAF1 APC API5 APOL6 APOO APPL1 AQR ARAF AREL1 ARFGAP3 ARFGEF2 ARFIP1 ARFIP2 ARFRP1 ARHGAP21 ARHGAP26 ARHGAP36 ARHGAP4 ARHGAP6 ARHGEF17 ARHGEF9 ARID1B ARID3B ARID3C ARID5B ARL15 ARL8A ARMC9 ARMCX2 ARMCX4 ARSA ARVCF ASB18 ASCL4 ASPH ATAD2 ATAD2B ATF3 ATF6B ATM ATMIN ATN1 ATP11C ATP1A2 ATP2A1 ATP2A2 ATP2A3 ATP2B2 ATP5F1A ATP6AP1 ATP6V1C2 ATP6V1D ATP7B ATP8B3 ATRN ATXN10 AUP1 AURKC AVPR1B AXDND1 B3GNT5 B4GALNT4 B4GALT3 B4GALT7 BACH1 BAD BAG3 BAHCC1 BAIAP2L1 BAZ1A BAZ1B BBS10 BBS2 BBS7 BBS9 BCAN BCAR3 BCL9 BCORL1 BEGAIN BGN BHLHE41 BICC1 BICD1 BIN1 BLNK BLTP2 BOD1L1 BOK BOLA3 BPI BPTF BRCA2 BRD2 BRD4 BROX BSN BTBD1 BTBD9 BTNL9 BZW1 C1orf116 C2CD2 C3 C5 C8A C8G CA3 CABIN1 CABLES2 CACNA1A CACNA1E CACNB1 CACNB2 CAD CADPS CALHM3 CAMLG CAND1 CAP2 CARD14 CARS1 CARS2 CASZ1 CATIP CATSPERE CATSPERT CBLN4 CBS CCBE1 CCDC125 CCDC134 CCDC14 CCDC159 CCDC171 CCDC177 CCDC32 CCDC40 CCDC6 CCDC80 CCDC85A CCM2L CCNB1 CCNK CCNT2 CCR9 CCT4 CCT7 CD200 CD2AP CD52 CD9 CDC25B CDC42BPB CDCP1 CDH15 CDH17 CDH20 CDH23 CDHR3 CDKAL1 CDKL5 CDNF CDR2 CENPT CEP152 CEP290 CEP41 CEP68 CEP72 CEP89 CERKL CFAP52 CFAP61 CFTR CGN CHKB CHMP6 CHN1 CHN2 CHPF CHPF2 CHST14 CHST7 CHSY3 CILP CIMAP1C CIT CKM CKMT2 CLASP1 CLCA1 CLCN4 CLDN17 CLDN23 CLEC18C CLIP1 CLIP2 CLNK CLNS1A CMBL CMYA5 CNOT1 CNPY4 CNR1 CNTN1 CNTN2 CNTNAP4 COBL COL11A2 COL12A1 COL14A1 COL1A2 COL20A1 COL22A1 COL27A1 COL2A1 COL4A3 COL4A4 COL4A6 COL5A1 COL5A2 COL6A3 COL7A1 COL9A2 COMTD1 COP1 COPG1 COQ10A COXFA4L2 CPM CR2 CRACD CRB2 CRIP2 CROCC2 CRY2 CSDC2 CSF3R CSN1S1 CSN2 CSNK1G2 CSRP3 CSTF1 CSTF2 CUEDC1 CXCR2 CYC1 CYLC1 CYLC2 CYP26C1 CYP51A1 CYSLTR2 DACT3 DCAF10 DCAF6 DCDC1 DCDC2B DCHS1 DCK DCN DCP1B DCTD DCUN1D5 DDX1 DDX21 DDX50 DDX53 DEDD DENND4B DENND4C DENND6B DERL1 DES DGKI DGKK DGKQ DHX30 DIS3 DISP3 DMD DMWD DMXL1 DNAAF3 DNAH17 DNAH2 DNAH5 DNAH7 DNAH8 DNAI4 DNAJB11 DNHD1 DNMBP DNTTIP2 DOCK2 DOCK3 DOCK4 DOCK8 DOCK9 DOK1 DOP1B DPYD DQX1 DSG1 DSP DST DTNA DTX1 DUOX1 DUSP11 DUSP5 DVL1 DVL2 DYNC1H1 DYNC1I2 DYNC2I1 DYRK2 E2F5 EBNA1BP2 EDC4 EDRF1 EEF1D EEF2 EEFSEC EFCAB5 EFR3B EHBP1 EHBP1L1 EHD2 EHHADH EIF2A EIF4A1 EIF4B ELAC2 ELAVL1 ELF2 ELMO1 ELMOD1 EMC1 EML1 EML2 EML3 EMX1 ENC1 ENO1 ENO3 ENPP3 ENTPD1 ENTPD3 EPHA2 EPHA7 EPHB1 EPHB2 EPRS1 EPS15 EPS8L1 ERAP2 ERBB2 ERBIN ERCC2 ERCC3 ERICH6 ESPL1 ESRRB ETNK2 ETV4 EVC EXOSC9 EXTL3 FABP7 FAM171B FARSA FASTK FASTKD3 FAT1 FAT3 FAT4 FBH1 FBP2 FBRSL1 FBXL18 FBXL19 FBXL8 FBXO39 FBXW12 FCGRT FCHSD1 FCRL6 FER1L5 FGA FGF20 FHL1 FIG4 FIGNL2 FLNA FLNB FLNC FLRT1 FLT4 FMNL1 FMNL2 FN1 FOXD2 FOXL2 FOXP4 FRAS1 FRAT2 FRMD5 FRMPD3 FRS2 FRY FSD1L FSIP2 FTCD FUBP1 FUT1 FUT2 FXR1 G6PC2 GAB2 GABRA2 GABRA4 GABRR3 GALNT13 GAREM1 GARIN3 GART GAS1 GAS2L2 GATAD2A GBF1 GCKR GCLC GCN1 GCNT1 GDF9 GEMIN4 GET3 GGT7 GHSR GIT2 GJB4 GK GLB1L3 GLI2 GLI3 GLP2R GLRA1 GMIP GMPS GNL3L GOLGA3 GOLGB1 GOLIM4 GOT1 GP5 GPAM GPC2 GPD2 GPI GPR119 GPR137 GPR149 GPR162 GPR39 GPR4 GPR62 GPRIN1 GPT2 GRB7 GRID2IP GRIK2 GRIN2D GRK3 GRM4 GSN GSTO1 GSTP1 GTF3C4 GTPBP1 GTSE1 GUCY1A2 GUCY2C GUCY2D GYS1 H3-5 HACL2 HAL HARS1 HDGF HDLBP HEATR1 HEATR3 HEATR6 HECW1 HEPHL1 HERC1 HERC5 HHIPL1 HIF1A HIPK1 HMCN1 HMCN2 HMGCLL1 HMGXB3 HMX3 HNF1A HNRNPU HOXB4 HPGD HRC HRH1 HRK HS3ST2 HSBP1 HSP90AB1 HSPA1L HSPA6 HSPB1 HSPB6 HSPB8 HSPG2 HTR5A HTRA2 HYAL4 HYCC2 HYDIN IBTK ID2 IDUA IFNK IFT172 IGDCC4 IGF1R IGF2BP1 IGF2R IGSF10 IGSF5 IL17RE IL36B IL6ST IMPA1 INO80B INPP4A INPP5J INTS2 IPO8 IQCN IRF3 ITGA11 ITGA2B ITGA7 ITGAL ITGB1 ITGB4 ITIH3 ITPR1 IVD JAG1 JAZF1 JOSD2 JPH1 JPH2 JPH3 KANK4 KANSL1L KATNIP KCNB1 KCNF1 KCNG3 KCNJ13 KCNS2 KCTD13 KDM1B KDM5D KDM6B KIAA0825 KIAA0930 KIAA1671 KIAA1958 KIF11 KIF13B KIF16B KIF26A KIF3C KIF7 KIFC1 KIFC2 KIRREL2 KLC2 KLHL14 KLHL20 KLHL34 KLRG2 KMT2A KMT2D KPNA3 KRT75 KRT86 KSR1 KTI12 KTN1 LACTB LAIR1 LAMA4 LAMB2 LARP1 LBR LDB3 LDHA LDHAL6B LDHC LDHD LDLRAP1 LEMD1 LEPR LGALS4 LGR4 LIFR LINGO3 LIPE LMNA LMNB1 LMNTD1 LNP1 LNPEP LPGAT1 LPXN LRFN4 LRRC1 LRRC36 LRRC47 LRRC59 LRRC61 LRRC63 LRRC66 LRRC75A LRRC8B LRRC8D LTBP2 LTBP4 M6PR MACC1 MACF1 MACROH2A2 MAEL MAGED4 MAK MANEAL MAP1S MAP2 MAP2K2 MAP2K6 MAP3K11 MAP3K13 MAP3K4 MAP6 MAP7D1 MAP7D3 MAPK6 MAPT MARCHF10 MARCHF4 MARCKS MARK1 MAST2 MAST4 MASTL MB MBTPS1 MCAM MCCC2 MCM3 MCMDC2 MCTP1 MDH1 MDH1B MDN1 MECP2 MED12L MED13L MEP1B MGAT4A MGAT4C MIA3 MICAL3 MICALL2 MIER1 MILR1 MINK1 MKNK1 MLIP MLXIP MMP15 MMP20 MMP27 MMP8 MN1 MORC1 MORC3 MOSPD2 MPDZ MRC2 MROH2A MROH7 MRPL36 MRTFA MSH5 MTCL1 MTFR1L MTHFD1L MTHFSD MTMR14 MTOR MTUS2 MTX1 MUC1 MUC16 MUC5B MUS81 MX1 MXRA5 MXRA8 MYBBP1A MYBPC1 MYBPC2 MYCBP2 MYD88 MYH1 MYH2 MYH3 MYH7 MYH7B MYL1 MYL10 MYL11 MYL2 MYL6B MYLK2 MYO15A MYO18A MYO18B MYO19 MYO1E MYO3A MYOCD MYOM1 MYOM2 MYOM3 MYOT MYOZ1 MYOZ2 MYPN MYRF N4BP1 NAA10 NAA35 NAB1 NACAD NAPEPLD NAV2 NAV3 NCDN NDRG2 NDUFA10 NDUFA5 NDUFAF5 NDUFS1 NEB NEFH NEK10 NELFCD NETO2 NEURL2 NEURL3 NEXN NF1 NFRKB NFXL1 NGFR NHLRC2 NIN NINJ2 NKD1 NKPD1 NLGN1 NLRP1 NLRP3 NMBR NNT NOL6 NOL8 NOS3 NOTO NPAS1 NPHS1 NPL NPR1 NPTX2 NPY NR2C2 NRCAM NRIP2 NRP1 NRXN2 NSD3 NSFL1C NSUN7 NT5C1B NTF3 NUB1 NUCKS1 NUP133 NUP188 NUP205 NUP210 NUP50 NVL NWD1 NYAP2 OBSCN ODAD3 OGT OLFML2A OPA3 OPLAH OR10A4 OR10J1 OR1K1 OR2D2 OR2D3 OR51A7 OR51G1 OR52D1 OR52K1 OR5C1 OSBP2 OSER1 OSTM1 OTOP2 OVCH1 OXSR1 P2RY1 PACSIN3 PADI1 PAK3 PAK5 PAK6 PALLD PALM2AKAP2 PALMD PAM PAN3 PAPOLA PARP14 PBX1 PC PCDH12 PCDH7 PCDHB4 PCDHGA2 PCDHGA8 PCDHGB2 PCGF1 PCLO PCNX2 PCSK4 PCSK5 PCSK6 PDAP1 PDCD11 PDCL2 PDE4C PDE7A PDGFA PDHA1 PDIK1L PDLIM2 PDLIM3 PDLIM5 PDLIM7 PDZD2 PEA15 PELP1 PER2 PERM1 PEX1 PEX3 PFKFB2 PFKM PFKP PGAM2 PGK1 PGM1 PGM2L1 PGM5 PHACTR3 PHF21A PHF21B PHF8 PHKA1 PHKB PHLPP2 PHOX2A PIEZO2 PIK3C2B PIK3R2 PIK3R4 PIK3R5 PIP5K1C PIWIL3 PKD1 PKM PKP4 PLA2G6 PLA2G7 PLAG1 PLCD3 PLCL2 PLEC PLEKHA5 PLEKHA6 PLEKHA7 PLEKHG3 PLEKHG4 PLEKHM1 PLG PLIN2 PLIN4 PLK3 PLN PLPPR4 PLXNC1 PLXND1 PMCH PMPCB PMS1 PNPLA6 PNPLA7 POF1B POGLUT3 POLDIP3 POLE POLL POLQ POLRMT POMP POR PPFIA1 PPFIA3 PPM1J PPP1R12A PPP1R1A PPP1R2 PPP1R3A PPP1R3D PPP2R1A PPP2R5E PRAM1 PRDM12 PRKAR1A PRKAR2A PRKAR2B PRKCH PRKDC PROB1 PROCA1 PROKR1 PROX1 PRR19 PRRC2C PRSS12 PRSS16 PSMA3 PSMA5 PSMA6 PSMB1 PSMB4 PSMB8 PSMD13 PSMD8 PSRC1 PSTPIP1 PTK7 PTPN14 PTPN21 PTPN4 PTPRA PTPRB PTPRK PTPRS PYGM QSOX2 RAB3C RAD17 RAD54B RADIL RANBP2 RAPGEF6 RARA RASA3 RASAL1 RASIP1 RBBP6 RBBP8NL RBL1 RBM15 RBM15B RBP4 RC3H2 RCSD1 REEP5 RELB REPIN1 RERGL REV3L REXO1 RFX1 RGL1 RHBDL1 RIF1 RIMBP2 RIMS2 RIN1 RIOK2 RIPK4 RNASE2 RNF125 RNF149 RNF25 RPAP1 RPIA RPLP0 RPP14 RPP40 RPRML RPS6KA3 RPS6KA5 RPS6KB1 RPUSD1 RPUSD2 RPUSD4 RREB1 RSAD1 RSPH9 RTF1 RTKN RTL9 RUSC2 RWDD2B RXFP2 RXFP3 RYR1 SACK1C SACS SAMD9 SAPCD2 SBF1 SBK2 SBNO1 SCAF8 SCAMP3 SCAP SCARF1 SCARF2 SCEL SCMH1 SCN2A SCN5A SCNN1D SCRT1 SCTR SCUBE3 SDK1 SEC16A SEC22B SEC23A SEC24C SECISBP2 SECTM1 SEL1L SELENOT SELENOV SEMA5B SEMA6B SEPSECS SEPTIN14 SERPINA5 SERPINE2 SESN3 SETD1A SETD2 SETX SFI1 SFXN4 SGCB SGPP2 SH2D3A SH3BP1 SHB SHF SHH SHROOM1 SHROOM3 SHROOM4 SIPA1L1 SIPA1L3 SKOR1 SLAIN2 SLBP SLC10A3 SLC12A7 SLC14A2 SLC15A2 SLC16A2 SLC16A8 SLC18B1 SLC1A7 SLC22A11 SLC25A31 SLC25A39 SLC25A43 SLC26A6 SLC26A8 SLC26A9 SLC27A1 SLC27A2 SLC27A5 SLC30A2 SLC35A1 SLC35A2 SLC35B2 SLC37A4 SLC38A10 SLC38A11 SLC38A9 SLC45A3 SLC49A4 SLC4A5 SLC5A6 SLC7A1 SLC7A6 SLC9A9 SLCO6A1 SLF1 SLFN14 SLIT3 SMARCC2 SMC4 SMC5 SMG1 SMPD2 SMTNL1 SMTNL2 SMYD4 SNAP91 SNRNP200 SNRPA SNTA1 SNTB1 SNTB2 SNX1 SNX32 SNX7 SORBS1 SOS1 SOX5 SPACA6 SPECC1L SPEG SPHKAP SPIC SPNS3 SPOPL SPTBN2 SREBF2 SRGAP2 SRPRB SRRM1 SRRM2 ST6GAL1 STAC3 STARD13 STAU1 STBD1 STIM1 STK10 STK24 STK31 STOML3 STRA6 STRA8 STRC STRN3 STT3A STXBP3 SUGP2 SWSAP1 SYCP2L SYNE1 SYNE2 SYNJ2 SYNM SYNPO SYNPO2 SYNPO2L SYPL1 TACSTD2 TAF4 TAF6L TAF7L TALDO1 TANC1 TASP1 TBC1D22A TBC1D30 TBCCD1 TBKBP1 TBX18 TCAP TCL1B TCOF1 TCP11L2 TDRD12 TECPR2 TEK TEKT1 TEKTL1 TENM1 TENM2 TERT TET1 TET2 TEX10 TEX35 TEX44 TFEB TFR2 TG TGFB3 TGM1 THAP9 THEM5 THNSL2 THRAP3 THSD1 TLN2 TLR10 TMCC2 TMCO6 TMEM107 TMEM115 TMEM161B TMEM209 TMEM216 TMEM256 TMEM40 TMEM43 TMEM51 TMEM81 TMEM89 TMPO TMPRSS11A TMPRSS2 TNC TNFRSF13B TNFRSF25 TNFSF4 TNNI1 TNNI2 TNRC18 TNS1 TNS4 TNXB TOGARAM2 TP53BP1 TPI1 TPM1 TPM2 TPM3 TPRKB TRA2A TRAK2 TRAPPC9 TRD TRIL TRIM21 TRIM25 TRIM28 TRIM3 TRIM40 TRIM41 TRIM47 TRIM62 TRIM66 TRIM9 TRIP10 TRIP12 TRMT11 TRMT2A TRPC1 TRPM3 TRPM6 TRPM8 TRPV5 TRRAP TSC1 TSC22D4 TSKS TSLIG3B TSLIG3C TSNAXIP1 TTF1 TTN TUBB TUT1 TXLNB TXN TXNDC15 TXNDC16 TXNL1 TYR U2SURP UAP1L1 UBA6 UBAP2L UBE2O UBE2V1 UBE4B UBIAD1 UBQLN2 UBR4 UFSP2 UGP2 UGT3A1 UNC13A UNC45B UNC5B UQCRC2 URB1 USH2A USP18 USP19 USP21 USP24 USP43 USP8 UTP15 UTP20 UTP4 UVRAG VAV1 VCAN VCL VIPR1 VIRMA VPS13C VPS13D VPS16 VPS50 VPS8 VSIG10L VSTM2B VWCE WASF1 WASHC5 WDFY2 WDFY4 WDR19 WDR43 WDR45B WDR6 WDR62 WDR7 WDR97 WIPI1 WNK1 WNK4 WWC2 WWP1 WWP2 XIRP2 XKR5 XKR7 XPNPEP2 XRRA1 XXYLT1 YARS2 YEATS2 YTHDC2 YWHAE YWHAG ZACN ZBTB12 ZC3H3 ZCCHC3 ZFHX3 ZFHX4 ZFYVE16 ZFYVE9 ZGPAT ZNF142 ZNF16 ZNF219 ZNF341 ZNF408 ZNF410 ZNF445 ZNF462 ZNF575 ZNF618 ZNF750 ZNRD2 ZPBP ZRANB2 ZSWIM5 ZSWIM8 ZZEF1

Column: 41598_2021_90012_MOESM1_ESM.xlsx-Yushu_Yak_0h_VS_Yushu_Yak12h-Gene_name
Caption: Supplementary Information
Genes (344): AAAS ABCA4 ABCC3 ABHD5 ACTB ADAM17 ADGRE3 ADNP AFAP1L1 AFTPH AKAP10 AKAP9 ALDOA ALOXE3 ALPK3 AMPD1 AMPH ANKRD61 ANKS4B ANKS6 APC APOO AQR ARFGEF2 ARFRP1 ARHGAP21 ARHGAP26 ARID3C ARID5B ARL8A ASB18 ASCL4 ASPH ATP11C B4GALT3 B4GALT7 BAZ1A BBS2 BBS7 BEGAIN BIN1 BOD1L1 BRCA2 BRD2 BRD4 BSN C2CD2 C5 CABIN1 CALHM3 CATSPERT CBS CCDC125 CCDC14 CCDC159 CCDC171 CCDC40 CCDC6 CCM2L CCNT2 CCR9 CCT4 CDC25B CDH15 CDKL5 CDR2 CFAP61 CHPF2 CIMAP1C CKM CLIP1 CLNK CNOT1 CNTNAP4 COL12A1 COL20A1 COL4A4 COL5A2 COL6A3 CRIP2 CRY2 CYLC2 DCHS1 DCUN1D5 DENND4B DGKK DIS3 DMWD DNAAF3 DNAH17 DNAH7 DOCK4 DOCK8 DSG1 DTNA DYNC1H1 E2F5 EBNA1BP2 EFR3B EHD2 EMX1 EPHB2 EPS15 ERICH6 ESPL1 ETNK2 EVC FBXL18 FER1L5 FGA FIGNL2 FLNA FLNB FLRT1 FMNL1 FOXD2 FRAS1 FSIP2 FTCD GART GBF1 GCKR GCLC GGT7 GLI2 GLP2R GOLGB1 GOLIM4 GPI GPR162 GRID2IP GSN GUCY2C GYS1 HDLBP HEATR6 HHIPL1 HIPK1 HMCN2 HMGCLL1 HNRNPU HRC HSP90AB1 IFNK IGSF10 INTS2 ITGB1 ITGB4 JPH1 JPH2 KANSL1L KDM1B KLHL14 KLHL20 KMT2D KSR1 LDHA LGALS4 LGR4 LINGO3 LNP1 LPXN LRRC36 LRRC59 LRRC63 LRRC8D MACC1 MANEAL MAP1S MAP3K11 MAP3K4 MAST4 MB MCAM MCMDC2 MCTP1 MDH1B MECP2 MEP1B MIA3 MMP8 MORC1 MORC3 MOSPD2 MSH5 MUC16 MYCBP2 MYH1 MYH2 MYH7 MYL1 MYL10 MYL11 MYL2 MYO15A MYO18B MYO1E N4BP1 NAA10 NCDN NDRG2 NDUFA5 NFRKB NFXL1 NHLRC2 NIN NKD1 NLGN1 NNT NRCAM NUP188 NUP205 NUP50 NVL NWD1 OGT OPA3 OR51G1 PALM2AKAP2 PALMD PARP14 PCDHGB2 PDE7A PDHA1 PER2 PGAM2 PHLPP2 PLA2G6 PLEKHG3 PLXND1 POLQ PPM1J PPP1R12A PPP1R2 PPP1R3A PRKAR2A PRKDC PROB1 PSMA3 PSRC1 PTPN14 PTPRA RADIL RANBP2 RAPGEF6 RBM15 REXO1 RFX1 RNF125 RPS6KA3 RPS6KA5 RTF1 RTL9 RWDD2B RYR1 SACS SCARF1 SCARF2 SCEL SCNN1D SCRT1 SDK1 SEL1L SELENOT SH2D3A SH3BP1 SHROOM1 SHROOM3 SHROOM4 SLAIN2 SLC18B1 SLC1A7 SLC27A1 SLC35A1 SLC35A2 SLC38A9 SLF1 SMG1 SMTNL2 SRPRB SRRM2 ST6GAL1 STAC3 STK10 STRC SYCP2L SYNE1 SYNE2 SYNJ2 SYNPO2L TET1 TET2 TEX10 TEX35 TFEB TG TLR10 TMEM115 TMEM161B TMEM40 TMPRSS11A TNXB TOGARAM2 TPM2 TRA2A TRIM28 TRIM40 TRIM41 TRIM66 TRIP12 TRMT11 TRPM6 TRPM8 TRRAP TSKS TSLIG3B TSLIG3C TTN TXNL1 UAP1L1 UBE2V1 UBE4B UBR4 URB1 USP24 USP8 VAV1 VCAN VIRMA VPS13D VSIG10L VWCE WASF1 WDR43 WDR62 WIPI1 WNK4 WWP2 XIRP2 YTHDC2 ZFYVE9 ZNF142 ZRANB2 ZSWIM5

Column: 41598_2021_90012_MOESM1_ESM.xlsx-Yushu_Yak_0h_VS_Yushu_Yak_72_h-Gene_name
Caption: Supplementary Information
Genes (309): AAAS ABCA4 ABCF1 ACTB ADAM17 ADAMTSL4 ADGRE3 AFAP1L1 AFTPH AHNAK AKAP10 AKAP9 ALDH1L2 ALOXE3 ALPK3 ANKRD61 ANKS6 AP3B1 AP5Z1 APAF1 APOO ARHGAP26 ARID3C ARID5B ARL8A ASCL4 ASPH B4GALT3 B4GALT7 BAG3 BBS7 BIN1 BOD1L1 BRCA2 BRD2 BSN BTNL9 C5 CABIN1 CALHM3 CARD14 CATSPERT CBS CCBE1 CCDC125 CCDC14 CCDC159 CCDC40 CCDC6 CCR9 CCT4 CDH15 CDKL5 CDR2 CHN1 CIMAP1C CKM CLIP1 CLNK CNOT1 CNTNAP4 COL20A1 COL4A4 COL5A2 COL6A3 CRIP2 CRY2 CSDC2 CYLC2 DCUN1D5 DGKK DMWD DNAAF3 DNAH17 DNAH7 DOCK4 DOCK8 DSG1 DTNA DYNC1H1 E2F5 EBNA1BP2 EDC4 EFR3B EIF4B ENC1 EPHB2 EPS15 ERBIN ERICH6 ETNK2 FBXL18 FGA FIGNL2 FLNC FLRT1 FMNL1 FOXD2 FSIP2 FXR1 GART GATAD2A GBF1 GCLC GK GLI2 GLP2R GP5 GPI GPR162 GRID2IP GUCY2C GYS1 HDLBP HEATR6 HHIPL1 HIPK1 HMCN2 HMGCLL1 HRC HSPA6 IGDCC4 ITGB4 JAG1 JPH1 JPH2 KANSL1L KDM1B KLHL14 KLHL20 KLHL34 KLRG2 KSR1 LDHA LGALS4 LGR4 LIPE LMNA LPXN LRRC36 LRRC59 LRRC63 LRRC8D MACC1 MANEAL MAP1S MAP3K11 MAP3K4 MAP7D1 MAPT MAST4 MASTL MCAM MCMDC2 MDH1B MECP2 MEP1B MIA3 MORC1 MORC3 MYH1 MYH2 MYH7 MYL1 MYL10 MYL11 MYO15A MYO1E MYPN NAA10 NCDN NDRG2 NDUFA5 NEB NFRKB NHLRC2 NKD1 NLGN1 NPL NRCAM NUP188 NUP205 NUP50 NVL OPA3 OR51G1 PALLD PALM2AKAP2 PALMD PCDHGB2 PDE4C PDE7A PDHA1 PERM1 PFKP PIK3R2 PLA2G6 PLEKHG3 PLN PLXND1 POLQ POMP PPM1J PPP1R12A PPP1R2 PPP1R3A PRKAR1A PRKAR2A PRKDC PROB1 PSMA3 RANBP2 RAPGEF6 RASIP1 RBM15 RC3H2 REXO1 RFX1 RIPK4 RNF125 RPS6KA3 RPS6KA5 RTF1 RTL9 RWDD2B RYR1 SACS SCAP SCARF1 SCEL SEL1L SELENOT SH2D3A SH3BP1 SHROOM3 SIPA1L3 SLAIN2 SLC16A2 SLC1A7 SLC27A1 SLC35A1 SLC35B2 SLC38A9 SLF1 SMC5 SMG1 SMTNL2 SNX1 SPEG SPNS3 SRPRB SRRM1 SRRM2 ST6GAL1 STARD13 STIM1 STK10 SYNE2 SYNJ2 SYNPO2 SYNPO2L TET1 TET2 TEX10 TEX35 TFEB THSD1 TMEM161B TMEM40 TMPRSS11A TNS1 TNXB TOGARAM2 TPI1 TPM2 TRA2A TRIM40 TRIM41 TRIM66 TRMT11 TRMT2A TRPM6 TRPM8 TSKS TSLIG3B TTN TXLNB U2SURP UAP1L1 UBE2V1 UBE4B UBR4 USP24 VAV1 VCAN VPS13D VWCE WDFY2 WDR43 WDR62 WIPI1 XRRA1 ZBTB12 ZNF142 ZNF408 ZNF575 ZNF750 ZRANB2 ZSWIM8

Column: 41598_2021_90012_MOESM1_ESM.xlsx-Yushu_Yak_12h_VS_Yushu_Yak_72h-Gene_name
Caption: Supplementary Information
Genes (89): AAAS ABCC3 ABHD5 ACAD11 ADAMTSL4 AHNAK ALDH1L2 AMPD1 AP5Z1 ARID1B ASCL4 ATP2A1 BAG3 BAIAP2L1 BRD4 BTNL9 CARD14 CCBE1 CCNT2 CCT7 CDC42BPB CDKL5 CEP68 CHN1 COL4A4 COXFA4L2 CRACD CYLC2 EMX1 FLNA FRAS1 GAREM1 GATAD2A GGT7 GOLGB1 GRID2IP GTSE1 GYS1 HACL2 HDLBP HEPHL1 HNRNPU HRC IGSF10 KLHL34 KLRG2 MAP7D1 MAPT MARCKS MCTP1 MED13L MLIP MMP8 MYCBP2 MYH1 MYH2 MYO18B MYPN NPL NRIP2 NRP1 PFKP PGK1 PHLPP2 PIK3C2B PPP1R3A RBM15 SCNN1D SELENOT SLC35A2 SMTNL2 SRRM1 SRRM2 SYCP2L SYNPO2 SYNPO2L TCAP TG TLR10 TRIM3 TTN URB1 USP8 VSIG10L WDFY2 WWP2 YARS2 YWHAE ZNF408

Column: 41598_2021_90012_MOESM1_ESM.xlsx-Gannan_Yak_0h_VS_Gannan_Yak_12h-Gene_name
Caption: Supplementary Information
Genes (14): BAG3 ITGA7 OLFML2A PIK3C2B PLN POLQ RFX1 SLC1A7 SRRM1 SRRM2 THRAP3 TNXB TRIM28 TTN

Column: 41598_2021_90012_MOESM1_ESM.xlsx-Gannan_Yak_0h_VS_Gannan_Yak_72h-Gene_name
Caption: Supplementary Information
Genes (321): AAAS ABCA13 ABCA4 ABCF1 ABLIM1 ACIN1 ACTB ACTN3 ADAM11 ADAM17 ADGRE3 AFAP1L1 AFTPH AHNAK AIDA AKAP10 ALDH1L2 ALDOA ALOXE3 ALS2CL ANAPC4 ANK1 ANKRD61 APOO ARHGAP21 ARHGAP26 ARID5B ASCL4 ASPH ATAD2 ATM ATP2A1 ATP6V1D B4GALT7 BAG3 BAIAP2L1 BBS7 BCORL1 BEGAIN BIN1 BPI CABIN1 CALHM3 CBS CCBE1 CCDC125 CCDC14 CCDC159 CCDC40 CCDC6 CCR9 CCT7 CDH15 CDKL5 CDR2 CFAP61 CLIP1 CMYA5 CNOT1 CNPY4 CNTNAP4 COBL COL20A1 COL27A1 COL4A4 COL4A6 COL6A3 CRB2 CRIP2 CRY2 CSDC2 DCAF10 DCUN1D5 DEDD DENND4B DERL1 DNAAF3 DNAH7 DNMBP DOCK4 DOCK8 DSG1 DYNC1H1 EEF2 EIF4B EMX1 ENC1 EPHB2 EPS15 ERICH6 ESPL1 ETNK2 FAT4 FBP2 FLRT1 FMNL1 FRAT2 FSIP2 G6PC2 GAREM1 GARIN3 GART GBF1 GCLC GLP2R GP5 GPI GPR162 GPR39 GPR4 GRM4 GYS1 HEATR1 HHIPL1 HIPK1 HMCN2 HMGCLL1 HSP90AB1 HSPA1L IGDCC4 IGSF10 IL6ST IQCN ITGB4 JPH1 JPH2 KANK4 KANSL1L KDM5D KIFC1 KLC2 KLHL14 KLHL20 KRT75 KSR1 LDB3 LDHA LGALS4 LGR4 LIPE LMNA LPXN LRRC47 LRRC59 LRRC75A MACC1 MAEL MAGED4 MANEAL MAP1S MAP3K4 MAP7D1 MAPT MARCKS MAST4 MASTL MCAM MCMDC2 MECP2 MEP1B MIA3 MICAL3 MLIP MORC3 MUC1 MYH1 MYH2 MYH7 MYL1 MYL10 MYL11 MYO15A MYO19 MYOCD MYOM2 MYOT MYPN NAA10 NCDN NDRG2 NDUFA5 NEB NFRKB NGFR NIN NLRP3 NOS3 NPL NSUN7 NUP188 NUP205 NUP50 NYAP2 OGT OPA3 OR51G1 PACSIN3 PAPOLA PCDH7 PCDHGB2 PCLO PDAP1 PDE4C PDGFA PDHA1 PDLIM5 PER2 PERM1 PEX3 PFKM PGAM2 PGM2L1 PHKB PHLPP2 PIK3R2 PKM PLA2G6 PLCD3 PLN PLXND1 PNPLA6 POGLUT3 PPM1J PPP1R12A PPP1R2 PPP1R3A PRKAR2A PRKAR2B PRKCH PROB1 PROKR1 PRSS12 PSMA3 PTPN4 PYGM RAPGEF6 RASIP1 RBBP6 REPIN1 RFX1 RGL1 RIOK2 RIPK4 RNF125 RPS6KA3 RPS6KA5 RTF1 RXFP2 SCAP SCEL SCNN1D SDK1 SELENOT SEPSECS SH3BP1 SLAIN2 SLC16A2 SLC16A8 SLC1A7 SLC22A11 SLC35A1 SLC35B2 SLC38A9 SLF1 SMC5 SMG1 SMTNL2 SPEG SPNS3 SRPRB SRRM2 ST6GAL1 STIM1 SYNE2 SYNPO SYNPO2L TCAP TEX10 TEX35 TFEB TMEM40 TOGARAM2 TPI1 TPM1 TPM2 TPM3 TRA2A TRIM25 TRIM28 TRIM41 TRIM47 TRIM9 TRIP10 TRMT11 TRMT2A TRPM8 TSKS TTN TUT1 TXLNB UBA6 UBR4 USH2A USP24 VAV1 VCAN VCL VPS13D VWCE WASHC5 WDFY2 WDR43 WDR62 XIRP2 XKR5 XRRA1 YTHDC2 ZNF142 ZNF341 ZNF575 ZRANB2

Column: 41598_2021_90012_MOESM1_ESM.xlsx-Gannan_Yak12h_VS_Gannan_72h-Gene_name
Caption: Supplementary Information
Genes (277): AAAS ABCA13 ABCA4 ABLIM1 ACIN1 ACTB ACTN3 ADAM17 AFAP1L1 AFTPH AHNAK AIDA ALDH1L2 ALDOA ALOXE3 ALS2CL ANAPC4 ANKRD61 APOO ARFGAP3 ARHGAP21 ARHGAP26 ARID5B ASCL4 ASPH ATAD2 ATP6V1D B4GALT7 BAIAP2L1 BBS7 BCORL1 BEGAIN BIN1 BPI CABIN1 CALHM3 CBS CCDC125 CCDC14 CCDC159 CCDC40 CCDC6 CCR9 CCT7 CDH15 CDKL5 CDR2 CFAP61 CLIP1 CMYA5 CNOT1 CNPY4 CNTNAP4 COL20A1 COL4A4 COL4A6 COL6A3 CRIP2 CRY2 CSDC2 DCAF10 DCUN1D5 DEDD DENND4B DERL1 DNAH17 DNAH7 DNHD1 DNMBP DOCK4 DSG1 DYNC1H1 EEF1D EEF2 EIF4B EPHB2 EPS15 ERICH6 ESPL1 ETNK2 FAT4 FLRT1 FMNL1 FRAT2 FSIP2 G6PC2 GARIN3 GART GBF1 GK GLP2R GP5 GPI GPR162 GPR39 GPR4 GYS1 HHIPL1 HIPK1 HMCN2 HMGCLL1 HSP90AB1 HSPB1 IGDCC4 IL6ST IQCN ITGA7 ITGB4 JPH1 JPH2 KANSL1L KIFC1 KLC2 KLHL14 KLHL20 KSR1 LDB3 LDHA LGALS4 LGR4 LIPE LMNA LPXN LRRC47 LRRC59 LRRC75A MAEL MAGED4 MANEAL MAP1S MAP2 MAP3K4 MAPT MAST4 MASTL MCAM MCMDC2 MECP2 MEP1B MIA3 MICAL3 MORC3 MOSPD2 MTFR1L MUC1 MYH1 MYH2 MYH7 MYL1 MYO15A MYOCD MYOM2 MYOT MYPN NAA10 NCDN NDUFA5 NEB NFRKB NGFR NIN NLRP3 NOS3 NPL NSUN7 NUP188 NUP205 NUP50 NYAP2 OLFML2A OPA3 PACSIN3 PAPOLA PCDH7 PCDHGB2 PCLO PDGFA PDLIM5 PER2 PERM1 PFKM PGAM2 PGM2L1 PHKB PHLPP2 PIK3C2B PKM PLA2G6 PLCD3 PLK3 PLN PLXND1 POGLUT3 PPM1J PPP1R12A PPP1R2 PPP1R3A PRKAR2A PRKAR2B PSMA3 PYGM RAPGEF6 RFX1 RGL1 RIPK4 RPS6KA3 RPS6KA5 RTF1 RXFP2 SCAP SCEL SDK1 SELENOT SEPSECS SH3BP1 SLAIN2 SLC16A2 SLC22A11 SLC35A1 SLC35B2 SLC38A9 SMC5 SMG1 SMTNL2 SPEG SPNS3 SRPRB SRRM1 SRRM2 ST6GAL1 SYNE2 SYNPO2L TAF4 TCAP TEX35 TFEB THRAP3 TMEM40 TNXB TOGARAM2 TPI1 TPM1 TPM2 TPM3 TRA2A TRIM25 TRIM28 TRIM41 TRIM47 TRIP10 TRMT11 TRMT2A TRPM8 TSKS TTN TUT1 TXLNB UBR4 USH2A USP24 VAV1 VCAN VPS13D VWCE WDFY2 WDR43 WDR62 WNK4 XIRP2 XKR5 XKR7 XRRA1 YTHDC2 ZNF142 ZNF341 ZNF575 ZRANB2

Column: 41598_2021_90012_MOESM1_ESM.xlsx-Yushu_Yak_0h_VS_Gannan_Yak_0h-Gene_name
Caption: Supplementary Information
Genes (312): AAAS ABCA4 ABCC2 ABCF1 ACIN1 ACTB ACTN3 ADAM17 ADGRE3 AFAP1L1 AFTPH AHNAK AKAP10 ALDOA ALOXE3 ALPK3 ANAPC4 ANKRD61 ANKS6 APAF1 API5 APOO APPL1 ARHGAP21 ARHGAP26 ARID3C ARID5B ASCL4 ASPH ATP2A1 B4GALNT4 B4GALT3 B4GALT7 BAG3 BBS7 BEGAIN BICC1 BIN1 BPI CABIN1 CALHM3 CASZ1 CBS CCDC125 CCDC14 CCDC159 CCDC40 CCDC6 CCR9 CCT7 CDH15 CDKL5 CDR2 CKM CLIP1 CNOT1 CNTNAP4 COBL COL20A1 COL4A4 COL4A6 COL6A3 CRB2 CRIP2 CRY2 CSDC2 CYLC2 DACT3 DCUN1D5 DENND4B DERL1 DGKK DOCK4 DOCK8 DQX1 DSG1 DTNA DYNC1H1 E2F5 EBNA1BP2 EFR3B EIF4B EMC1 EPHB2 EPS15 ERBIN ERICH6 ESPL1 ETNK2 FABP7 FIGNL2 FLNA FLNC FLRT1 FMNL1 FOXD2 FRAT2 FSIP2 GART GATAD2A GBF1 GCLC GLP2R GOLGA3 GP5 GPI GPR162 GPR4 GRM4 GYS1 HDLBP HEATR6 HECW1 HHIPL1 HIPK1 HMCN2 HSPB6 IGSF10 IRF3 ITGB4 ITIH3 JPH1 JPH2 KANK4 KANSL1L KDM5D KLC2 KLHL14 KLHL20 KSR1 LDHA LEMD1 LGALS4 LGR4 LIPE LMNA LPXN LRRC36 LRRC47 LRRC59 LRRC63 LTBP4 MACC1 MANEAL MAP1S MAP2K2 MAP3K4 MAP7D1 MAPT MAST4 MASTL MCAM MCCC2 MCMDC2 MECP2 MEP1B MIA3 MLIP MORC3 MYBPC2 MYCBP2 MYH1 MYH2 MYH3 MYH7 MYL1 MYL2 MYO15A MYO19 MYO1E MYPN NAA10 NCDN NDRG2 NDUFA5 NEB NFRKB NGFR NHLRC2 NKD1 NLRP1 NOS3 NPAS1 NPL NT5C1B NUP188 NUP205 NUP50 OBSCN OPA3 OR51G1 PACSIN3 PALM2AKAP2 PAPOLA PCDHGB2 PDCL2 PDE7A PDHA1 PDLIM5 PER2 PERM1 PGAM2 PGM1 PGM2L1 PHKB PIK3C2B PIK3R2 PKM PLA2G6 PLCD3 PLEKHG3 PLK3 PLXND1 PMPCB PMS1 POLQ PPM1J PPP1R12A PPP1R2 PPP1R3A PPP1R3D PRKAR1A PRKAR2A PRKAR2B PROB1 PSMA3 PTPN4 PYGM QSOX2 RANBP2 RAPGEF6 RASIP1 RFX1 RIPK4 RNF125 RPS6KA3 RPS6KA5 RTF1 RTL9 RWDD2B RYR1 SACS SCAP SCARF1 SCARF2 SCEL SH3BP1 SHROOM3 SIPA1L3 SLAIN2 SLC16A8 SLC1A7 SLC22A11 SLC26A8 SLC27A1 SLC35A1 SLC38A9 SLC7A6 SMG1 SMTNL2 SPEG SPNS3 SRPRB SRRM2 ST6GAL1 STIM1 SYNJ2 SYNPO SYNPO2L TBKBP1 TEX10 TEX35 TFEB THRAP3 THSD1 TMEM161B TMEM40 TNS1 TOGARAM2 TPM3 TPRKB TRD TRIM41 TRIM47 TRIM66 TRMT11 TRPM8 TSC1 TSKS TTN TXLNB UAP1L1 UBE2V1 UBR4 USH2A VAV1 VCAN VPS13D VWCE WASHC5 WDFY2 WDR43 WDR6 WDR62 WNK4 XIRP2 XKR7 XRRA1 YTHDC2 ZNF142 ZNF341 ZRANB2

Column: 41598_2021_90012_MOESM1_ESM.xlsx-Yushu_Yak_12h_VS_Gannan_Yak_12h-Gene_name
Caption: Supplementary Information
Genes (183): ABCC2 ABHD5 ACIN1 ACTN3 AHNAK AKAP9 AMPD1 AMPH ANAPC4 API5 AQR ARFGEF2 ARHGAP21 ARID5B ARL8A BAIAP2L1 BBS2 BCORL1 BPI BRD2 BRD4 BSN C2CD2 C5 CATSPERT CCDC171 CCM2L CCNT2 CCT4 CCT7 CD9 CDC42BPB CHPF2 CIMAP1C CLNK COPG1 CXCR2 CYLC2 DCHS1 DMD DMWD DNAAF3 DNAH17 DNAH7 DNHD1 EEF2 EHD2 ESPL1 FBXL18 FER1L5 FGA FLNA FLNB FRAS1 GAREM1 GGT7 GLI2 GOLGA3 GOLGB1 GOLIM4 GRID2IP GRM4 GSN GUCY2C GYS1 HDLBP HECW1 HMCN2 HMGCLL1 HNRNPU HSPB1 HSPB6 IFNK IGSF10 INTS2 ITGA7 JPH1 KDM1B KDM5D KSR1 LEMD1 LPXN MAP1S MAP2K2 MAP3K11 MCCC2 MCTP1 MDH1B MDN1 MLIP MMP8 MORC1 MOSPD2 MSH5 MUC16 MYCBP2 MYH1 MYH2 MYH7 MYL1 MYL10 MYL11 MYO18B NEB NFXL1 NGFR NLGN1 NLRP1 NNT NPAS1 NPL NVL OLFML2A PDLIM2 PDLIM5 PHKB PIK3C2B PLCD3 PLN PPP1R3A PROCA1 PSRC1 PTPN14 PTPRA PYGM QSOX2 RADIL RBM15 REXO1 RIPK4 SCNN1D SEL1L SELENOT SHROOM4 SLC18B1 SMTNL2 SNX1 SPEG SPNS3 SRPRB SRRM1 SRRM2 STK10 STOML3 SYCP2L SYNE1 SYNE2 SYNPO2L TAF4 TET1 TG THEM5 THRAP3 TLR10 TMEM115 TMEM89 TNFRSF13B TNXB TRA2A TRD TRIM9 TRRAP TSLIG3B TSLIG3C TTN UBE4B URB1 USH2A USP24 VSIG10L WASF1 WDFY2 WDR6 WDR7 WWP2 XIRP2 YTHDC2 ZFYVE16 ZFYVE9 ZNF142 ZNF341 ZNF750 ZSWIM5

Column: 41598_2021_90012_MOESM1_ESM.xlsx-Yushu_Yak_72h_VS_Gannan_Yak_72h-Gene_name
Caption: Supplementary Information
Genes (302): AAAS ABCA13 ABCA4 ABCF1 ABHD5 ABLIM1 ACTB ADAMTSL4 AFAP1L1 AFTPH AHNAK AIDA AKAP10 ALDH1L2 ALOXE3 ALS2CL ANKRD61 AP5Z1 APOO ARHGAP26 ARID5B ASB18 ASCL4 ASPH ATAD2 ATP2A2 ATP6V1D B4GALT3 BACH1 BAG3 BAIAP2L1 BBS7 BCORL1 BEGAIN BIN1 BTNL9 CABIN1 CABLES2 CALHM3 CARD14 CBS CCBE1 CCDC125 CCDC14 CCDC159 CCDC40 CCDC6 CCR9 CCT7 CDH15 CDKL5 CDR2 CLIP1 CMYA5 CNOT1 CNPY4 CNTNAP4 COL20A1 COL4A4 COL6A3 COP1 COPG1 CRIP2 CRY2 CSDC2 CSTF1 DCAF10 DCUN1D5 DEDD DERL1 DNMBP DOCK4 DSG1 DYNC1H1 E2F5 EEF1D EIF4B ENC1 EPHB2 EPS15 ERICH6 ESPL1 ETNK2 FAT4 FGA FLRT1 FMNL1 FRAT2 FSIP2 G6PC2 GARIN3 GART GATAD2A GBF1 GCLC GK GLP2R GP5 GPI GPR162 GPR39 GTSE1 GYS1 HACL2 HEATR1 HERC5 HHIPL1 HIPK1 HMCN1 HMCN2 HRC HSP90AB1 HSPA6 IDUA IGDCC4 IGSF10 IGSF5 IL6ST IQCN ITGB4 JAG1 JAZF1 JPH1 JPH2 KANSL1L KDM1B KIFC1 KLC2 KLHL14 KLHL20 KLHL34 KLRG2 KRT75 KRT86 LDB3 LDHA LEMD1 LGALS4 LGR4 LIPE LMNA LRRC47 LRRC59 LRRC8D MACC1 MACF1 MAEL MAGED4 MANEAL MAP1S MAP2 MAP3K4 MAP7D1 MAPT MARCKS MAST4 MCAM MCMDC2 MDH1B MDN1 MECP2 MEP1B MIA3 MICAL3 MORC3 MUC1 MUC5B MYH1 MYH2 MYH7 MYL1 MYL6B MYO15A MYO18A MYOCD MYOM2 MYPN NAA10 NCDN NDRG2 NDUFA5 NEB NFRKB NIN NLGN1 NOS3 NPL NSUN7 NUP188 NUP205 NUP50 NYAP2 OBSCN OGT OPA3 OR51G1 PALLD PALMD PCDH7 PCDHGB2 PDE4C PDGFA PDHA1 PDLIM5 PER2 PERM1 PFKM PFKP PGK1 PHLPP2 PKM PLA2G6 PLEC PLN PLXND1 POGLUT3 PPM1J PPP1R12A PPP1R2 PPP1R3A PRKAR1A PRKAR2A PRKAR2B PRKCH PROB1 PSMA3 RAPGEF6 RASIP1 RBM15 RFX1 RGL1 RIPK4 RPS6KA3 RPS6KA5 RTF1 SCEL SDK1 SEPSECS SH3BP1 SLAIN2 SLC16A2 SLC1A7 SLC35A1 SLC35A2 SLC35B2 SLC38A9 SMC5 SMG1 SMTNL2 SNX1 SPEG SRPRB SRRM1 SRRM2 ST6GAL1 SYNPO SYNPO2L TCL1B TEX10 TEX35 TFEB TMEM115 TMEM40 TOGARAM2 TPI1 TPM2 TPM3 TRIM25 TRIM28 TRIM41 TRIM47 TRIM9 TRIP10 TRMT11 TRMT2A TRPM8 TSKS TTN TUT1 TXLNB U2SURP UBR4 USP24 USP8 UVRAG VAV1 VCAN VCL VPS13C VPS13D VSTM2B VWCE WDFY2 WDR43 WDR62 XIRP2 XKR5 XRRA1 ZNF142 ZNF408 ZNF575 ZRANB2
